Gene lists read by software from the paper's tables and supplementary files (Rummagene). Names were converted to human gene symbols, whatever the organism studied; row order is not kept.

Genes (31): IL6 IL2 IL10 CXCL2 CCL3 TIMP1 CCL17 CCL5 CXCL1 CXCL9 CXCL12 IL12A IL1B CCL11 CXCL11 IL16 CXCL10 IL17A CCL4 C5 IL4 TREM1 IL27 CXCL13 IFNG TNF CSF3 IL3 CCL1 IL13 IL7
Column: v1.xml-Table_1-Gene

Genes (24): IL17A IL12A CCL11 CSF2 CXCL12 IL27 TREM1 CXCL10 TIMP1 IFNG CCL17 TNF IL3 CCL5 CSF3 IL10 CCL3 CXCL1 IL6 C5 CCL4 IL4 CXCL11 IL7
Column: v1.xml-Table_2-Gene

Genes (33): TNF IL12A CCL4 CXCL11 IL16 CXCL9 CCL11 IL10 CCL1 CSF3 IL4 IL3 TIMP1 IL1B IL7 IFNG CCL5 CXCL1 IL13 CCL17 IL6 IL17A C5 IL5 CXCL13 IL2 IL1RN CXCL12 CXCL10 IL27 CCL3 CXCL2 TREM1
Column: v1.xml-Table_3-Gene

Paper: PMC6201243
